Source: Rummagene, which extracts columns of genes from supplementary tables. Genes are given as human symbols even where the study used another organism, and not in the table's order.

Genes (43): ADPRS, AFG3L2, ATG5, ATP5F1A, ATP5F1B, ATP5MF, ATP5PB, ATP5PO, CGGBP1, CNDP2, CTSC, CTSL, EIF3B, EPG5, EXOSC4, FUBP3, GCDH, HERC4, HINT1, IMPACT, JUND, LRRFIP1, MCM3, ME2, NSD1, NT5C, PANK4, PLAA, PPP1R2, PRCP, QKI, RAD21, RPRD1A, RRS1, SMARCC2, SRP19, SYNCRIP, TPR, UBA1, UBR5, VEZF1, WDR18, YBX3
Column: main.nxml-Table_1-Induced_metabolic_proteins

Genes (7): DIO3, GAPDH, HK1, HK2, LDHA, PFKP, PKM
Column: mmc1.xlsx-Supplementary_Table_1-Unnamed_1

Genes (63): ABCC3, AKAP12, ANLN, BST2, CACNA2D1, CAVIN2, CLEC11A, CLGN, CNTNAP1, CPA4, CPT1A, CTHRC1, DDX60L, DKK3, DPP8, EHD2, ERCC6, GFRA1, GGA1, GNB4, GSTM4, H3C15, HERC5, HTATIP2, IL1A, IL1B, ITGA5, KANK2, KCTD12, KIAA1191, LAMB3, LGALS3, LOXL3, MDN1, MELTF, MGST1, MRC2, MX1, NDRG1, NEFL, NFIB, NID2, NR3C2, OAS2, OAS3, OSGEP, PAWR, PRUNE1, RACGAP1, RBM27, RRAD, SDK1, SERPINB2, SLC4A7, SULT1A4, TGM2, TINAGL1, TNS1, TP53, TRIM58, UGGT2, VAMP5, WNK2
Column: mmc4.xlsx-Supplementary_Table_4-Supplementary_Table_4_-_FT_proteomics

Genes (41): AARSD1, ABLIM1, ADI1, ANXA8, ANXA8L1, ARHGEF5, BCAT1, C1orf116, CDKN2C, EDIL3, EIF1B, EPS8L1, FADS2, FASN, FBXO2, GIT2, GLUL, IDI1, KLC3, LRCH3, LRRC58, LSG1, MAL2, MAP7, MYO5C, NLRP2, NUP210, PKP2, PKP3, PRKAB1, RSPRY1, SAMD9L, SERPINB9, SMPDL3B, SNX30, SORT1, STK17A, THBS1, TTC38, TUBB3, WTAP
Column: mmc4.xlsx-Supplementary_Table_4-Unnamed_5

Paper: PMC12357112
